Source: Rummagene, which extracts columns of genes from supplementary tables. Genes are given as human symbols even where the study used another organism, and not in the table's order.

Genes (7): CFDP1, DMAP1, RUVBL1, RUVBL2, SRCAP, VPS72, YEATS4
Column: fphys-10-01093.nxml--Fly
Caption: (Histone Acetyl-transferase) activity, and the SWR1 ATP-dependent chromatin remodeling complex which catalyzes histones exchange (**Table 1**)  SWR1 subfamilySRCAPRUVBL1RUVBL2ACTL6AACTR6YEATS4DMAP1VPS72H2AZ, H2BZNHIT1CFDP1

Genes (14): ACTL6A, DMAP1, EP400, EPC1, ING3, KAT5, MEAF6, MORF4L1, MRGBP, RUVBL1, RUVBL2, TRRAP, VPS72, YEATS4
Column: fphys-10-01093.nxml--Synonyms

Genes (10): ACTL6A, ACTR6, CFDP1, DMAP1, RUVBL1, RUVBL2, SRCAP, VPS72, YEATS4, ZNHIT1
Column: fphys-10-01093.nxml--Molecular_function

Paper: PMC6713933
